Paper: PMC7122743
Gene lists read by software from the paper's tables and supplementary files (Rummagene). Names were converted to human gene symbols, whatever the organism studied; row order is not kept.

Column: 978-3-030-05369-7_Chapter_28.nxml--Entrez_gene
Caption: scores demonstrates that host proteins that bind HeV-M with high abundance (NSAFe5 scores between **2**)  Robust Z score of HeV-M-binding host protein-coding genesProviralRPL27ARPL28RPL38ARF3ARF1ACTA1NEDD8RPL19RPS27LACTA2AntiviralARF4ACTC1ACTG2
Genes (14): DDX10 EIF2S3 ESF1 FBL GTPBP4 IMP4 KPNA3 MRPL12 POLR3E PWP2 RPL13A RPL7A SP7 XPO1

Column: 978-3-030-05369-7_Chapter_28.nxml--Unnamed_0
Genes (13): ACTA1 ACTA2 ACTC1 ACTG2 ARF1 ARF3 ARF4 NEDD8 RPL19 RPL27A RPL28 RPL38 RPS27L
